Paper: PMC9281170 (part 8 of 10)
Gene lists read by software from the paper's tables and supplementary files (Rummagene). Names were converted to human gene symbols, whatever the organism studied; row order is not kept.

Column: 12859_2022_4817_MOESM4_ESM.xlsx-Hyper_mono-gene; 12859_2022_4817_MOESM4_ESM.xlsx-sc2marker_Mono_DC-gene
Caption: each cell type and data set are provided in Additional files 1, 2, 3, **4**  Additional file 4: Results of markers detection for HCA-BM dataset with sc2marker and other competing methods
Genes (1629): GYG1 MGST2 PDCD4 ADISSP ANXA5 TPI1 TNFSF10 GPATCH8 TGFBI SLC66A3 CS ATP5MK DNAJC4 RNASE2 PLA2G7 GLIPR2 CHMP2A SOD1 TSPO RPL23A RPS12 B4GALT1 METTL9 IGF2R RPL27 CDV3 NRG1 KYNU SEPTIN6 MTMR11 VASP GRINA CTDNEP1 PER1 SECTM1 CCDC88B CAMTA1 GNB4 POU2F2 CDH23 UQCR10 IL10RA LGALS3 CD300LF CD300E MTMR3 POLE4 KCNE3 OAF SLC2A3 MAPKAPK3 ACAP2 FTL RAB3D KLF7 ARPC5 SSB OSTC RPS25 TKT RPS6 HLA-DRB5 IFT20 VPS35 NUFIP2 WASHC4 METTL22 ISG20 TLE5 RTN3 CDC42SE2 NDUFC2 DUSP3 ATP6V0B CTSA TOMM7 IRAK1 VAMP3 PPM1M RPL22 POLR2C EP300 TLR4 SETX EIF1 HK2 BIN1 ALDH2 STK24 OSCAR LRRC25 VIM STX11 FPR1 TLR2 PDAP1 CD52 TXN MZT2A FCER1G SELL RFLNB RPS8 LAMTOR1 TNNI2 CLIC1 PCBP1 HCK MAT2A TTC7A MVP BACH1 ATP2B1 PPP3R1 BIN2 KLF11 RBL2 TPPP3 CHMP4B ACTR2 EFHD2 TMEM14C RALB AHNAK FERMT3 TBC1D9 MBOAT7 NFKBIA CAP1 RARA CD4 H2AJ VNN2 CALM2 RNF144B VSIR HEBP2 TNFAIP2 UNC93B1 STK4 ATP5MF ANAPC16 PADI4 PPP4C HBB LST1 ATF4 ARHGEF6 ARAP1 HERPUD1 TMEM33 DOCK2 PAK1 MRPL1 GLIPR1 FUS LAPTM4A STMN1 HIPK1 LYN BICD2 ZEB2 TZMP1 MRPL23 PTBP3 DYNLL1 RPL41 SASH3 GPBP1 RPS28 FBP1 TYMP NFAM1 PNISR FKBP2 C9orf78 WDR83OS RNPEP ZFP36L1 BASP1 DNAJC8 TTC3 NAGA IK MAP3K3 BID TMC8 TWF2 HCLS1 CYP1B1 NCF2 CCDC69 DENND10 CD46 CCT3 FGR BLOC1S1 FAM120A NUDT16 DDT TMT1A AGFG1 HDDC2 SRSF8 RPS23 CSF1R FCAR EMC10 CMPK1 CCPG1 RPS15A KLF13 H4C3 SF3B1 VMP1 RNASET2 CKAP4 IER5 HSP90AA1 PRDX3 STAT6 DAPK1 HLA-E MOB1A FIBP MXD1 CWF19L2 FAM110A AGO4 LCP1 MIS18BP1 PARL LAPTM5 TBL1X COX6C JOSD2 MYL12A ATP6V0E1 PPM1F SLC25A39 FLOT2 THEMIS2 IMPDH1 RPLP0 CSGALNACT2 WSB1 SLC25A6 MPEG1 ATP6V1B2 FCGR2A ATP5F1D RIOK3 CCND3 BTG1 GSTO1 SLCO3A1 RPS27A DAZAP2 SOAT1 BLVRA PDP1 C3AR1 DHRS4L2 PRELID1 ARSD IL32 KLF4 SAMHD1 RPS14 ZSWIM6 ALDH3B1 ENTPD1 SNX18 EEF2 COA3 CALCOCO2 TPP1 ARPC5L PTAFR PELI2 SLC16A3 TLR5 PPP1R15A RCOR1 G6PD SEPTIN1 DNAJC19 MAP3K8 CSK C1orf56 S100A10 COTL1 HAPSTR1 NME4 LILRB1 PPP1CB SRGAP2B SVIP DPYD SYTL1 HEBP1 HIPK2 TUBA1B GPR183 SFT2D1 ZFP36L2 MYO9B CLTC CPVL MCTP1 ARRB2 CMTM7 FMNL1 ABHD2 RPL27A RPL11 SELPLG UQCRFS1 HNRNPD MFSD1 RHOF RPL19 MYH9 TMEM123 RPS19 IL6R IRF8 CAPG CDC42EP3 POLR3GL DBNL RHOG TMEM205 TMEM219 DOCK5 CXCL16 ROGDI CALHM6 RPL15 HNRNPA1 FAAP20 PTRHD1 TMEM167A VCL ATP6AP2 CDKN1A FLNA RAP1A TRMT1 SSH2 YPEL5 HLA-DQB1 ZDHHC20 ADAP2 NIN RAB1B F13A1 RBBP7 FYB1 LTB4R TTC19 TESC RPL10 NDUFA2 TTC14 BATF3 PLXDC2 CD14 KDM1B ADAM15 CUX1 RPL7 RPL6 RAB10 MGST1 CTSH SLC31A2 RAC1 ACTG1 SLC25A5 MT-ND3 CFL1 RGS2 MYCL GNB1 COX17 ITM2B GPBAR1 BCL2A1 LSM8 RCN2 POMP TAX1BP1 PRKCD LILRB4 CD63 RP2 CLEC10A DNAJC5 CXCR4 A1BG SLC15A4 PTK2B SIRPB1 LUC7L3 RPL10A MIF VAPA RASSF4 RHOQ KLF2 CSNK2B BST2 ADAM10 ZDHHC7 PDXK ATP6V1F EIF6 LASP1 RHOB IL18 SBF2 GNAI3 PECAM1 RPS7 SH3BGRL TNKS2 TMEM160 SLC36A4 NPL SMAP2 APLP2 MBD2 RPL3 HMOX1 NOL7 CCDC50 PRAM1 CEACAM4 NBEAL2 THBS1 LRP1 MGAT1 SLC15A3 NDUFA5 CYRIA MX2 RCBTB2 RPS10 AP1B1 GALK1 SLC71A2 KLF10 RAB8B ATP5ME ARL4C LILRB3 ACER3 EVL NRIP1 VCAN GNAQ IMPDH2 MOB1B FBL GNAS YWHAG CTBP2 POLR2J3 RPS6KA4 VPS13C ATP11A HBD RPLP2 LAMP1 TM9SF2 NDUFB11 TFEC NOTCH2 ESF1 CCNL1 ATP6V1A CYFIP1 RPS20 RPL35A CHCHD10 ALOX5AP DAPP1 GRB2 ACTN4 TET3 PIK3R1 ADIPOR1 NRGN CSF2RB PYCARD FAM91A1 SYNGR2 TGOLN2 IL16 ATP5IF1 SP1 GALNT1 CSTA IRAK3 ARHGAP15 DBI NDUFS7 SRP9 TMBIM6 RPS29 PSIP1 CREG1 ARGLU1 PRNP CDC50A SERF2 PILRA HSPB1 ATM EIF3E RNF149 DUSP1 SBDS HHEX UBXN2B PSMA7 MRPL54 ANKRD12 MEGF9 SPTSSA MNDA LGALS2 PPP1R2 SGK3 TNNT1 RPSA ATP5MJ ARPC3 SNAP23 EIF5B ST13 HIPK3 SEC61G S100A9 TRPS1 NUCB2 SUN2 BTK MT-ATP6 LGALS9 CHCHD5 CD44 HNRNPH2 RAC2 PTP4A1 SRA1 ARPC4 HBA1 HDAC1 ACTB SQOR CCDC88A NDUFB5 CD74 C1orf162 RPS3 CCR1 PRR13 TRIOBP LENG8 MMP24OS SRSF9 AP3S1 POLR1D AZI2 TM9SF3 DSE TUBA4A IL13RA1 TXNDC17 NUCKS1 HLA-DQA1 EIF3A RPL18A MILR1 QKI CCNY PPDPF SETD7 HNRNPA0 CAPNS1 ST3GAL6 GAPDH PEA15 LRRFIP1 CD55 TPM4 FCGR1A LYZ ST8SIA4 CTNNBIP1 UQCRC1 EEF1A1 RPL14 PET100 CRTAP YIF1B FES CHN2 CD68 PPM1K RNF13 HLA-F CERT1 OAZ2 ITGAX SH3KBP1 PREX1 UBE2E2 NACC2 CCNG1 SHKBP1 DMXL2 EVI2A YBX3 RIN3 CREBBP EIF4EBP1 TUBB SDCBP SPOPL NAPRT JMJD1C SYNRG AOAH CAMKK2 IGSF6 KIF22 LAMP2 COX6A1 ZFP36 LDHB SORL1 TNFAIP8 NUCLEOLIN PGD UBR4 MAPK14 SF1 CACNA2D4 IRS2 DDX18 TENT5A AIF1 NOP10 SARAF CTSB LAT2 MACROH2A1 SEPTIN7 UBXN11 ADGRE2 FOSB ADD3 UBE2D1 DPEP2 DEF8 CCDC66 KIF5B C6orf62 RPL30 HLA-DMA OPN3 PLD4 RPL29 EIF4G2 UQCRQ SH3BP2 NDUFB2 INPPL1 SCAND1 RANBP1 CX3CR1 PNN CACYBP ITGAM ZNF516 RPL35 PSMB4 BTN3A2 PGK1 SUMO3 ANXA1 ANXA2 NICOL1 GOLPH3 FGL2 TMEM154 GLRX DPYSL2 MAP3K1 SLC6A6 ITGB2 PPP1R9B NADK MED13L RPL9 NPTN CEBPA LYST CFP SPG21 CTSS COPA SOD2 RAB7A BST1 RAN NEDD8 RASGEF1B LIMD2 RASGRP2 TMC6 PAK2 NOP58 OAS1 MIDN TLE4 SLC25A3 PRCP FOS PIAS1 RPL37 SGMS2 CLEC7A ARRB1 H3-3B ALOX5 NSMCE3 MEF2C ZFYVE16 ZRANB2 COQ2 BLVRB NLRP12 KLF6 NKG7 SNX27 AHCYL1 PSEN1 RNF181 SPI1 AAK1 SHTN1 GMFG ZNF385A GNS GRN CAMK1 CYP27A1 GNB2 C9orf72 WARS1 PLEKHB2 RGS19 RPL36AL GTF2I IVNS1ABP TAGLN2 RACK1 OS9 NAP1L4 NLRP3 JUN SEC61B MSL1 TIPE2 HAX1 BIRC2 FPR2 AP2A1 NFKBIZ EIF3K RPL13 ZBED11 CD3D CD163 UBE2R2 MAP3K11 SSR2 RPL32 TK2 NAIP MGAT4A PPP1R14B GRK2 MT-CO2 CHPT1 HLA-DPB1 TGFB1 RAB32 PLXND1 UPP1 ZNF207 GAS7 NFE2 PPP2CB ICAM3 N4BP2L2 MT2A LPCAT2 DENND6B SUPT4H1 HSP90AB1 BMP2K FTH1 ARID3A ATP5PB FKBP8 RAB21 DYNLT1 RBM47 SCPEP1 MT1X RASGRP4 MYL6 YWHAQ ZYX MT-ND1 YWHAE ACAP1 AGO1 TMSB10 TAF10 LPAR6 BEST1 HLA-DMB IL10RB RPS3A CYBB PSTPIP1 RBPJ SIRPA TTYH3 SHFL LIPA CTSD SKP1 SHOC2 IQGAP2 S100A4 LAMTOR5 LILRA1 C19orf38 SLC24A4 GNA15 MBNL1 CLEC4D RPL31 FCN1 CELF1 ZBTB35 LSP1 ELOB PHC2 VAMP5 NDRG1 RPA2 GAA MAP2K3 SEC62 STX7 FLII EHBP1L1 KCNK6 HIF1A SNX10 ICAM2 MSRB2 TALDO1 RNF126 AKIRIN2 ARHGAP27 MARCKS EVI5 RNF141 ARPC1B HNMT NCF1 SCIMP UQCR11 RPS21 SMS MPO ARPC2 UBE2D2 RPL18 ITPRID2 PARVG STK17B MPST CDA CSF3R RASSF3 MSRB1 IFNGR2 PYGL FGD4 ARID1A NAA38 RPL24 ASGR1 CD36 CLEC4E MAP3K2 ETV6 RPS6KA1 CCDC107 CAPZA1 KDM7A KIAA0513 KCTD12 TECR SFT2D2 MCEMP1 STAT1 TMEM147 ARHGEF1 STMP1 PFN1 MFNG MCL1 SLC2A6 ZCCHC7 SKAP2 RNASE6 MZT2B TACC1 SULF2 GYPC RPS15 APAF1 OSTF1 TMEM91 CTDSP2 BTF3L4 PID1 ABHD5 ANP32E IFITM3 COLGALT1 EIF3D SERP1 TMEM176B ZDHHC1 NDUFV3 CIMAP1B SORT1 GLUL COX5B YWHAB LILRB2 ZNF467 GPAT3 PLEC LAMTOR4 CPD RPL21 RESF1 COX4I1 PSMA4 BBX SNRPD2 CTSZ RASAL3 SLC7A7 SSR1 PTPN6 APP LTB NDUFA3 AKR1A1 RRBP1 SERPINB6 PFDN5 LTA4H RPS4X MRPL52 TOM1 DDX21 SNX2 IDH3G GASK1B KMT2C KDM3B SLC12A6 CPEB4 SAT1 ARHGEF40 PNPLA6 NAAA STARD7 ADAMTSL4 QPCT BCKDK HSPE1 CIRBP VMA21 FRMD4B ANP32A UQCRH TAOK1 FCGRT LAP3 ENY2 PIP4K2A CD300LB PRMT2IP CNPY3 ETS2 PLCB2 RBMX MEF2A PRMT1 CANX CEBPG TIMM13 EPN1 HSPA1A TXNIP NDFIP1 RAE1 RASSF2 XRN2 IDS CD33 CAST P2RY13 PLAUR RAB27A CACNA2D3 CYBA ERCC1 AP2S1 LILRA2 SH3BGRL3 CAPN2 SPTLC2 HSD17B11 ASAP1 PRDX2 REXO2 SP3 PRKAG2 TIMP2 SPINT2 STX10 PA2G4 ZFAND5 EIF4EBP2 CARD16 TRIM38 RAB11FIP1 PEBP1 SPNS1 PRKCB AGPAT2 S100A11 ZFHX3 ACAA1 HBA2 PTPRJ ENO1 EDEM3 TET2 DDX17 PTPN12 CTBS OTULINL TYROBP CRISPLD2 PPT1 BCL6 TSEN34 HADHB SH2B3 COX5A RIN2 FOLR3 SATB1 FAM107B UNC119 ATP1B3 EIF4E2 MAPK1 FOXP1 JPT1 MT-CO3 PRDX5 RPL37A TCIRG1 NCSTN TRAF3IP3 GRK6 MPP1 STAT2 UBL5 SH3GLB1 CNOT7 CSF2RA TNRC6B CEBPD PLEK GSN SNF8 CBX4 RPL36 LFNG TMSB4X DOK3 APOBR CHD3 APOBEC3A RHOA STX12 ANKRD13D ISG15 PSMG2 SUSD6 QSOX1 RBP7 AGTRAP ARL8B B2M MEAF6 CD300A RPN1 GNAI2 LYL1 SRSF7 ROMO1 GRAMD1A SNRPN RAB5IF RAB1A LACTB GABARAPL2 TIMP1 G0S2 RABGAP1L OGFRL1 INSR MOB3A SAP30 SIGLEC14 ORAI3 FNDC3B VAMP2 EREG ADCY7 ERGIC2 CLMN ASGR2 TCEA1 IQSEC1 POLR2L BNIP2 VAMP8 PLP2 PCNP FUOM MED10 TMEM127 CIAO2A TIAM1 TMED5 SCARB2 BAZ2B DYNC1I2 HIGD2A LY86 SEL1L IQGAP1 CARS2 TNRC18 GIMAP7 VPS29 AMPD2 PLSCR1 CORO1C TNFRSF1B CA1 HSBP1 CLTA EIF4A2 PDCD6IP EPB41L3 SAMSN1 EID1 TNFRSF1A SERPINB1 JCHAIN SLC11A1 COX7B ATP2A2 NDUFB1 SSR3 IFNGR1 RTN1 NINJ1 AURKAIP1 SAT2 NDUFB10 SYK CYB5R4 RAP2B LEPROT CLEC4A TMED10 NDUFS6 CRIP1 COMMD9 TPT1 HMGA1 ADI1 VPS28 LPGAT1 ATP6V0D1 DDX3X TRIM8 EIF3M LRRK2 IFI27L2 ADAM17 PDE7A HLA-DRB1 RPS24 DUSP6 ALDH1A1 SPIDR MT-ND4 MANBA DDIT4 SRGN PHPT1 MARCHF1 CYFIP2 PGLS COX11 RPS27 SEMA4A ARL6IP4 ALDOA LTBR CD302 FAR1 UBA1 CDC42 METRNL IFI6 ATP5F1B MAP4K4 NSD3 HLA-DPA1 GPCPD1 PRKAR1A HELZ ERP29 RPS5 LYAR TM6SF1 KMT2E SCO2 ADGRE5 DDX24 LGALS1 SEC11A PLAAT4 CFD HACD4 FRAT2 SF3B5 SUMO2 CMTM6 SMPDL3A DCK CHLSN CATSPER1 DOCK8 PCBP2 PIK3AP1 ATOX1 SULT1A1 MYADM S100A8 LMO4 STAB1 LYPLA1 GCA UBC EEF1B2 RETN MYD88 HNRNPDL CNIH4 TBC1D10C FCGR3A EMB DRAM2 TAF1D AGTPBP1 ZNHIT1 LTAP1 IL17RA MS4A7 RTN4 ADPGK FBXL5 RPS2 OFD1 NDUFA13 TUBA1A DNAJB1 TLR8 RPA3 PLBD1 KRT10 TYK2 REEP5 SPCS3 DCP2 CD79B PLPPR2 DNAJC15 OGFR CTSC FGD2 AHSP CHST15 RAB31 DUT KIDINS220 CCNG2 CD93 CAT MT-CO1 ALKBH7 HLA-DRA SRSF5 CHP1 ATF7IP2 PRPF38B NDUFB7 PSMB3 ADA2 IRF5 CALM1 ARF3 NPM1 PPTC7 PICALM GNG5 NUP214 ATP5MC2 CST3 BRI3 PRRG4 GTF3A MPHOSPH8 MTPN CNIH1 ZNF22 CKS1B OSBPL11 HOOK3 LILRA5 IL2RG TMEM176A COPE DENND5A NAGK PRKACA RXRA ATP5MG COPS9 AMFR NCKAP1L SGK1 COMT RPL4 WAS PTEN OCIAD2 ID2 ANAPC11 SLC38A2 CEBPB PGAM1 TREM1 ARHGAP26 ARID4B SERPINB8 JUND AHR SLIRP RNH1 TIMM8B MRPL41 ASCL2 WDFY2 TMEM120A NCF4 PLEKHO1 PTTG1IP HCST HPSE SMARCD3 ISCU RPL5 ITPRIPL2 CASP1 HEXB CMTM3 ZMIZ1 SERINC1 LSM6 ZNF524 AQP9 PRMT2 JAML TGFBR2 TPM3 SON WDR26 CREB5 GPX4 HSPA8 C1QBP TSC22D3 NOSIP IRF2BP2 CTNNB1 ATP5F1C CELF2 GPX1 MS4A6A IER3 ASAH1 CMC1 FLOT1 GNLY LMO2 TNFSF13B LAMTOR2 CCT2 CCR2 USP15 FCER1A ANAPC15 PLIN3 IFI30 SNX30 YWHAH PKN2 NUDT3 STAC3 JAK2 MARCHF2 PABPN1 NQO2 TSTD1 CD1D BRK1 CAPZA2 WDFY3 BNIP3L IL1RN LY96 CD86 STXBP2 DUSP23 KIF13A BLOC1S4 NOP53 NAMPT LIMS1 GCC2 SLC25A24 EMILIN2 COX6B1 CCDC159 RNF135 RPS18 RNF130 DENND3 AP1S2 ACSL4 BOD1L1 RPS16 ATG16L2 NR4A2 RGS18 RPL38 CD47 ABI3 RPS17 OAZ1 HINT1 OLIG1 UBB MYO1F TBXAS1 SNX3 C12orf57 SERPINA1 NPLOC4 MEFV GRK3 S100A12 ANO6 RILP PSAP PLXNC1 PTPRE BUB3 CYRIB XRRA1 PLD3 C5AR1 EML4 GAPT ANPEP GDI2 NDUFA11 SERPINF1 LY6E RBX1 HMGN1 DNMT1 CYBRD1 FKBP15 AGPAT3 C11orf58 FOSL2 MICOS10 MOSPD2 RBM3 TMBIM4 FAM50A SLC8A1 DOK2 NPC2 TAF7 CD58 FEZ2 ATG3 PELI1 DICER1 LITAF TLN1 PSME2 PLXNB2 JDP2 IRF7 TMEM50A ARHGAP4 RPL34 RPL13A PKM ATP6AP1 TCF4 MSN FKBP1A RPL7A SEC14L1 BAX EVI2B RPL12 CKLF CLTB H3-3A CPPED1 HMGB1 EMP3 COX8A CPM USP3 RPL17 NCOA4 TMEM258 ACSL1 NUMB TBCC HK3 ZNF106 PARP1 SMCO4 PADI2 RAB34 HM13 ARF5 CSTB CMIP MRPL33 PCSK7 MT-ND4L ATP5F1E GM2A PTP4A2 CLEC12A DDX6 CTNNA1 GABARAP RENBP IRF1 RILPL2 MAFB KIAA0930 SLC43A2 PTPN18 S1PR4 S100A6 CD151 TMEM170B TRIP12 NIPSNAP3A GSTP1 LEPROTL1

Column: 12859_2022_4817_MOESM4_ESM.xlsx-Hyper_nk-gene; 12859_2022_4817_MOESM4_ESM.xlsx-sc2marker_nk-gene
Caption: each cell type and data set are provided in Additional files 1, 2, 3, **4**  Additional file 4: Results of markers detection for HCA-BM dataset with sc2marker and other competing methods
Genes (1189): ABCA2 HLA-B AKAP13 IRF1 RAB5C ITGAL RPL38 BAG1 TMEM179B HELZ YPEL1 UNC13D FAM107B TRAF3IP3 SLC44A2 PTPN7 FAM32A PPP1R12A HMGA1 PLAC8 BAX ALDOA FMNL1 NCOA7 SLAMF7 AUP1 SRGN ADISSP JUNB NCF1 BMAL1 MECP2 UAP1 CASP4 ARID2 ADRB2 ABCB1 SDF4 LSM1 RALY CD47 PITHD1 TMEM71 AMZ2 RPL39 NPC2 ITGA4 RAB8A TRMT1 TSTD1 PPP3CA UBE2F DAXX LST1 RPS8 RPL29 ARL4C RAB11B IQGAP2 DIP2A FASLG TMX4 PLEK ZBTB44 SDF2L1 STMN1 TCF7 SAMD3 VSIR CAPG ODF2L RAB27A PTPRA RNF167 SELENOT GLIPR2 ADAM8 RALBP1 IL2RB RPL7A RAB6A CCM2 NCR3 AP2M1 IGFBP7 TKT MACF1 TSC22D4 NCR1 POLR2K LIMD2 S100A6 RPLP0 PTPN22 CCDC88C TMEM14C DNAJC8 CAP1 COX20 PSMB6 ATF6B FGFBP2 ARK2C CHST2 CBX6 SUMO1 SRSF9 STUB1 ARGLU1 MOB2 ASCL2 COPS9 NMUR1 WDR83OS CD3D NHERF1 ADH5 GSAP SOD2 SYTL2 MYO1F NCK1 MACROH2A1 RPS28 SYF2 NBEAL1 RPL9 TTC14 SEC61B NEDD8 NDUFB5 SLFN13 BAZ2B STK38 SLC20A1 SYNE2 TBX21 S100A9 IDH2 SRP14 S100A11 MT-ND5 GFOD1 HSP90AB1 GNPTAB MT-ND3 ST6GALNAC6 PRDX1 CYBA FIS1 HINT1 POLR2G PSTPIP1 APBA2 DGKZ CD160 IDI1 NDUFB7 HBA1 CORO1B PLEKHA1 CELF2 POLR2F VASP RPL26 RPS12 CAPZB PABPC1 LPP GPX1 RANGRF PRSS23 CTSD PRDX3 PAIP2 PDAP1 COX7C ARHGAP25 SEPTIN7 C19orf25 MATK TMEM109 CD44 KLHDC3 RPS15 KLHDC4 IKZF3 MMP23B CD63 BST2 FCER1G CDIP1 MYL12B CORO1A VMP1 PREX1 UBB UBE2Q2 AREG RTN3 PAXX RPL24 NCALD DDHD1 IFI35 TYMP S1PR5 NACA GLTP HCST NPM1 POLE4 CHST12 PTPN18 MIEN1 XCL1 CREM SKAP1 RNPS1 CD74 RNF130 HLA-DPB1 UBE2E3 LITAF NCOR2 KANSL1 DDA1 STK17A CMC1 NFKBIB PCSK7 CD52 TRAPPC2 HLA-DRB5 RPLP1 MAD2L2 RPS4X PPP1CA CDIPT PARK7 SEC62 HLA-C TYROBP THRAP3 SELENOW ECH1 SPAG7 RGS2 EIF3L B3GAT3 KLF2 HNRNPA0 RASSF5 PTPN12 S100A10 EEF2 RPL12 SAMD9 CLIC1 SNRPC NOP53 CEP126 ACAA2 RAB29 CASP8 SIRT2 GIMAP7 RPS10 POLR3GL PSMB8 RACK1 RAD9A APH1A NCBP2AS2 ZNF600 YPEL3 ZFP36 CD7 NKTR OSBPL5 CDK2AP2 GPATCH8 SYNGR1 CTSC SCLT1 PFN1 FAM228B CCT8 RASGRP1 S100A8 CISD3 RPL31 SH2D2A PRKCH NAP1L1 SPN ANXA11 CIAO2B UPF3A CDK11A HLA-E TUBA1B ICAM2 COX6A1 FBXO6 SYTL1 SDF2 GNG2 MAP1LC3B MNAT1 ADAR GUK1 TMA7 ARHGEF1 TRAPPC1 CIRBP ANKRD11 RPL28 RWDD1 ITGB1BP1 RILPL2 NDUFA6 PSMB1 KLRF1 NME3 YIPF4 PNKP DGUOK INPP5D DYNLRB1 NDUFA12 RPL4 LAIR1 TENT5A BTF3 TLE5 FTL TXNIP TSPO TMSB4X TMEM230 BCL9L BIN1 IFNAR2 RPL36AL BIN2 KMT2E SLA RAB4B APOBEC3G TMIGD2 CYTH1 HERPUD2 SKP1 DRAP1 STX8 ANXA2 RPS24 KAT6B GDI2 CCDC107 EBP PITPNC1 NDFIP1 DTNBP1 TERF1 MSN ZEB2 SYPL1 GZMB XBP1 CEP78 PRPF38A ZFAND5 LCK ACAP1 FCRL3 PTGDS COPZ1 C12orf75 IER2 ARPC4 GIMAP4 PDGFD PSAP MAF1 SH3GLB1 ERP29 IFI16 MAPK1 STK4 SAP18 EVI2A TCEAL8 MYDGF ILKAP UCP2 MOAP1 CD81 PLEKHG3 PIK3R1 CTSS CYB5B TOMM20 ZAP70 EHD1 KRT10 SNX2 RSL1D1 GABARAPL1 C1orf56 LAT OSTF1 CX3CR1 HENMT1 TERF2IP SYTL3 ARIH2 C11orf21 DOK2 PLAAT4 ZNF428 UBE2L6 GZMH CALCOCO1 RHOBTB3 CCL3L3 LCP2 SLFN12L EIF3E POFUT4 F2R CCL5 TXNL4A RPS6KA1 RPS19BP1 N4BP2L2 IDS NCAM1 ZNF655 RPS13 KLRB1 RAC2 RPL36A MAP2K2 EFHD2 CHPT1 UBE2I RPL18 CD164 DCTN3 ANAPC11 CTSW CNPY2 SRP19 ID2 PPP1R18 TBCC LMAN2 B3GNT7 CARD16 RPL37A COX4I1 RBCK1 DNAJC1 LTA4H CNN2 PIN1 PLAAT3 IL7R CCDC85B CALR KDELR2 SUMF2 RNF125 AHSP CD244 MAP3K8 MT-CO1 CTDSP1 TOB1 RABIF SIGLEC7 MIB2 ARID4B DEDD2 MBP RBM38 MAT2B DUSP2 CNIH1 PRDM1 RHOF HIPK2 RASSF1 SELENOK NT5C JADE1 BBLN ISG20 KLF10 MT2A WIPF1 TOX RNF166 COTL1 PFDN5 OTUB1 SLFN5 PSMA1 AAK1 CATSPER1 HMOX2 ADCY7 SYAP1 RBM39 SIGIRR CCSER2 ZCCHC17 NFATC2 HSPB1 ATG2A IL18RAP RPSA PRRC2C RRBP1 PSMD8 RPA2 MRPS6 RPS29 DAPK3 IFITM3 CD320 IL16 PSMB9 LY6E TMEM181 RNF213 SAP30BP CD2BP2 PTPRC ACTN4 COPE GK5 ATG12 MIF4GD STARD3NL SMIM7 TPST2 CARD11 ARPC5L CBR4 NICOL1 RPS20 HDDC2 CLEC2B RRAS2 POLR2B MCUB LYZ MAPRE2 PRMT2 UGP2 DDX5 ATP5IF1 LLGL2 MED10 HLA-F ATP5PO TNIP1 ZFAND2A SETD3 RPS3A FCGR3A CD300A NDUFS8 TGFB1 ATP2B4 ATP8A1 VPS16 RIPOR2 IVNS1ABP SRRM1 CCL4 RPL11 OPTN ZBP1 RSRP1 PYCARD LYAR CD247 PSME2 DCAF11 PTPN4 C1orf174 HOPX REL RPL19 ANTKMT IRF9 EVI2B BRWD1 RHOH MPHOSPH8 ARSG SERTAD1 PPP2R5E UTRN CIB1 PUF60 STAT4 LAIR2 ZNF276 GNLY JMJD1C VPS4B CD79B YWHAE SARAF GBP4 HLA-DPA1 AUTS2 OGA TSSC4 RAB37 SELPLG C16orf54 TES TXN ALKBH7 RNPEPL1 TAP1 ADGRG1 LPCAT1 MYO1G MED4 EVL RNF187 CD53 HMGN3 UPP1 IK GET3 C1orf21 GPR183 SH2D1B RPS23 USP28 EIF3J ERLEC1 SYNRG GNGT2 PRDX5 JCHAIN GTF3A RPS6KB2 RPS17 VIM GCHFR PKM ARHGAP9 CHST11 TBC1D10C PSD4 GBP2 RAB5IF ATM DERL1 SAR1A MAP2K7 HLA-DMA TLN1 LCP1 RAP1B BRK1 ARID5A PPIB RPL32 RNASET2 ANP32B SASH3 IFITM2 RIN3 CYC1 DTHD1 RPS25 LRP10 NARF GATA3 DBI BNIP3L PGK1 BRD7 IL10RA RORA SERPINB6 RPL35A BTN3A1 MIDN PXN SLC25A6 NUTF2 EIF4A1 IER3IP1 RASA3 MCL1 PDIA3 CCDC28B RPL21 FOS OAZ1 RPL10A FYTTD1 BRD10 LSM2 SAT1 TSLIG1 TMEM134 KLRD1 GIMAP6 RPL10 TBCB CYTH4 GSN VPS26A ATP5MC2 HAVCR2 CPQ RPL27 PRR5 ALOX5AP EAPP RAMP1 MYL6 MEA1 FYN VPS35 DDX6 SERPINB9 GYPC SSBP4 NPRL2 STK26 FLOT1 SCP2 PPP2R5C BSG PLEKHF1 ARHGDIB CYRIB ADGRE5 PRR5L PIN4 CTNNBIP1 ABTB1 SRSF11 GZMA GRN TNFRSF18 RPL14 PSME1 ZNF800 DEF6 G6PD PABPC4 GALNT11 TOMM7 CST7 PIP4K2A ARHGAP30 CLK1 SIRT7 TMEM59 POU2F2 CCND3 SHISA5 RPL35 SLC25A37 DNTTIP2 XCL2 RPL36 RMDN3 IFITM1 LPIN1 CERS4 MEAF6 MYLIP CTBP1 AKR1C3 TLE4 CCNI NKG7 RPL30 SORL1 SF3B2 LGALS1 RAP1GAP2 EEF1B2 LSP1 RPS27A TSEN54 RPL5 CARHSP1 TFDP2 UBA52 SLC15A4 PPP2R5A ISG15 TIMP1 PPP4C BANF1 MAST3 TTC38 BUD31 UXT FDPS GADD45A CD3E ARHGDIA PSMA4 HLA-DRB1 CCL4L2 ACP1 RGS10 PRDX2 RSBN1L TMEM243 FGR RPS16 IRF3 BRD2 P4HB SERP1 TMEM9B TAOK3 SAMHD1 TMEM160 SH2D1A CFL1 COMMD7 RPL13 CYFIP2 ARF1 MPG ZBTB7A DCXR ARPC2 DHRS7 MT1X HLA-DRA RPS18 YWHAQ CYCS CCDC167 WASF2 TMEM120B UCHL5 PPT1 B4GALT1 VAMP2 SSNA1 ESD ARHGEF3 ABHD15 CA1 INPP4A SHFL VPS26B LBH GTF3C1 IL18R1 CD37 NFAT5 TMC8 HBA2 RHOC AOAH PRKAG1 MANF IL2RG RSRC2 RPS21 JTB EIF1 EOMES STOM SOX4 GMCL1 GZMK BTN3A2 SBK1 RFTN1 ICAM3 APOL2 RCN2 PPIE GLCCI1 SYNE1 ARF6 NCOR1 B2M RASAL3 DHRS1 MYL12A FAM219B RPL18A MCTP2 SMIM12 TADA3 TINF2 EIF3H SLCO3A1 APLP2 RPS11 CD99 PPIA BZW1 FTH1 ANXA6 MAP7D1 POLR2L S1PR4 RPS9 APOBEC3C YAF2 CHCHD2 LAT2 SIPA1 PRPF38B PPM1G CDKN2D EIF2S3 ZDHHC12 RABAC1 IGF2R FKBP1A DNAJB6 ITGB7 JAK1 WDR45 LDHB CNOT6L SACM1L PTGER2 CRTAP AKNA GZMM HSPD1 CXXC5 PRF1 TMED2 CALHM6 ZNHIT1 SYNGR2 COA8 FBXW5 GPR65 BATF ZFAND6 DDIT4 TXK PSENEN ARAP2 CST3 TPT1 TPI1 FHL3 KLRG1 MRPL14 SDCBP UBC TMEM50A GOLGA7 IRF8 RPL23 CD69 SLC75A1 SERF2 LNPEP RBL2 SPSB3 RPL8 HBD TRABD TAPBP LAPTM5 ZNF32 NUCB1 EEF1A1 AGPAT4 MARCKSL1 CCDC69 ACSS1 H4C3 PPA1 UQCRB DIAPH1 RPLP2 APMAP FAM43A METRNL RHBDF2 UBN1 AIF1 RPL13A CPNE1 RGS3 ISCA1 FCN1 RPS19 SH3BP5 RPL7 SPON1 RNF115 RSF1 MVD SRPK2 HINT2 FAM3C GAPDH TMUB1 UQCR10 RPL22 JAML TSPAN32 MYBL1 SPON2 RPL34 CSNK1D CYB561D2 ABI3 RUNX3 POMP GADD45B DAB2 CLDND1 CCL3 BHLHE40 RNF126 GABPB1 IL32 CCNDBP1 TLE1 CCZ1 MCRIP1 YWHAZ FCRL6 ERN1 CD38 PTGDR NFKBIA FKBP11 S100B HLA-DQB1 THEMIS2 CBLB ARL5A EMC6 GPAA1 CALM1 RALGDS TC2N SPCS2 SH3BGRL3 C1orf162 HSH2D ABHD17A RPS15A RPS14 CAST VPS37B GPX4 TMED9 UBE2L3 IRF2BP2 PILRB CAPN12 RPS27 H3-3B UFC1 CCDC12 CEBPD SLA2 PAM NAALADL1 DHRS3 PYHIN1 PRKX CHMP4A CRELD2 PARP8 CD226 RBM8A DSTN PSMD4 DENND2D FLNA PRKACB TALDO1 MPST AP1S2 UTS2 STK17B JUND ADD1 TNFRSF14 NDUFB2 RPS5 SLTM NEIL1 NFATC3 TGFBR3 CDC37 RTF2 MAF PLP2 CDC42 FIBP VAV3 UNC119 STK10 INPP5K LTB CDC42SE1 TCF25 HECTD1 CFLAR SUN2 IL12RB1 CD96 ASAH1 CLIC3 SEC11C TTC19 CAT MT-ND1 CTBP2 CEMIP2 BRI3 ST3GAL4 EIF3G CHD9 RPL37 ANXA1 ARL6IP1 ETS1 PPP1R7 CDC42SE2 TRIR EIF3M ITGB2 STXBP2 SRP9 MRPL10 MLLT6 PTPN2 DENND10 LASP1 RICTOR TMEM123 CHCHD10 ZC3H18 MESD LMO4 TPM3 STX5 H2AZ2 S100A4 RPL27A HLA-A HBB APOL6 KLRC1 MT-ND2 TRAPPC6A GBP5 ENSA ZBTB16 ITGB1 GALC RPS6 EPC1 FAU NOSIP BLVRB TMC6 AKAP17A RNF7 RPS2

Column: 12859_2022_4817_MOESM4_ESM.xlsx-Hyper_prog-gene; 12859_2022_4817_MOESM4_ESM.xlsx-sc2marker_prog-gene
Caption: each cell type and data set are provided in Additional files 1, 2, 3, **4**  Additional file 4: Results of markers detection for HCA-BM dataset with sc2marker and other competing methods
Genes (1538): MRPL20 GANAB ANKRD12 RPIA IL7R MYO1F FTL AMD1 H1-0 S100A4 JAK1 MYO1G TCP1 SMIM24 COPRS RPS14 RFLNB HDGF SIVA1 EZH2 SNX5 VAMP2 FKBP4 ARL2 MIF AHNAK RPS27A CCDC14 MRPL15 GATA2 TMEM123 UQCRB NHP2 IRF9 COX4I1 SERPINB1 MAD2L1 PSMA7 KLF1 UBB HAUS1 TMC8 CLEC7A CLEC12A AAK1 IFTAP PRKAR2B TPI1 NDUFB9 SMARCB1 CYCS IARS1 HLA-C H1-10 SNRPB CD38 RFC3 ANK1 PARK7 TIMELESS NENF ZWINT DNAJC9 NAA50 FCER1G EIF4G1 USP1 POLD2 PIK3IP1 VASP RPL39L IPO5 PTMA IFT25 CCT4 ARPC5 CCT5 SULF2 EIF3G WDFY2 APRT TGFBI DNAJB11 HBA1 HINT1 CREBRF TFAM PAXX CENPK HNRNPA0 NMNAT3 PRDX2 SEPTIN1 CDT1 PCBP1 IL27RA CD164 LDLRAP1 SUN2 RIPOR2 DNAJC2 YWHAG UBE2J1 HNRNPAB PAICS UBA52 H3-3A PCNA MRPS34 SMARCA4 HBS1L PCLAF ACP1 MT2A CASP4 ATP5MC1 MTDH DPM2 ATAD3A SEMA4D TTLL12 DCTPP1 RNF130 MSI2 TAP1 PRPF40A ACADVL LPCAT3 MT-CO3 PSMB2 GTSE1 KIAA0930 HMGB2 PRDX6 HMGN1 DUSP1 GNL3 CNOT9 PDLIM1 NPM3 PRPF19 HBD MRPL51 MPO EIF2S3 LITAF GNG11 HLA-A CCDC107 EXOSC3 ASPM IMMT SLC4A1 SNRPA EBPL ARHGAP15 CCDC34 PARP8 MCM5 CYTL1 ANAPC11 NUCLEOLIN RHOBTB3 GTF3A UQCRQ SMC1A VPREB1 TRIM58 SRPK1 FCGR2A TBL1XR1 LAT2 TMEM14A KLRB1 DDX21 TNFAIP8 NDUFC1 SNRNP40 FKBP3 ATP6V0E1 CCNB2 SEC61G C1orf162 KCNH2 LBH NFKBIA ARMH1 NAP1L1 RPS26 ROMO1 FANCI VSIR NDUFS6 STMN3 MINPP1 AREG CLEC2B AK1 LSM7 CRBN THOP1 PRDX4 SCCPDH CYLD MPC2 RRM2 ANXA2R RBM17 RUNX1 ASF1B BZW2 TXNDC17 DLGAP5 COTL1 NUP62 CFLAR ANXA11 YPEL3 GMPS TCF4 RANBP1 SERINC5 MCL1 CD44 RPL13 EIF4E HCFC1 RESF1 WDR76 TOP1 ETF1 FOXP1 SGO1 TOP2A CCT2 DKC1 TK1 GNG5 GYPC SHMT2 STRAP BRI3BP TRIM24 TIMM17A PKIG ITM2C FXYD5 NUCB2 NME4 PPP2R5C DHFR ZFP36 EDF1 RALY SNRNP70 CMPK1 ITM2A MTF2 OSTC TCF7 RPS17 FAM111A HSBP1 TROAP RPL21 FAU VPS29 ATM GIMAP4 ISOC2 SRSF10 BTF3 VAMP8 SLC25A39 CD2 RAB13 MARCKSL1 RUVBL1 KMT2E PNN NCOA4 SLC38A1 ANP32A LAPTM5 HADH SYTL1 BCL2L12 TBCC MRPS16 HNRNPM ATP5MK PLAC8 MAD2L2 MMADHC PPP1R2 CD4 TMPO LSM10 HSPA9 UHRF1 ADD3 RFC4 SARAF RETN NPC2 ODC1 SRSF4 TNFRSF1B FABP5 CLEC11A RAD21 VMP1 STK25 CTSG RPL41 PRTN3 DCAF12 RPS25 CELF2 ISG20 SEC61B CENPM LIMS1 UROD NINJ1 LMO2 TMX1 ANAPC5 COX7B TPGS2 PSMB7 CLTA RPS23 MPDU1 EVI2A PYCR1 CTNNAL1 SRSF1 NKG7 TSTD1 BRCA1 CENPE SLC29A1 ARF6 PSMA1 MCM7 CAPZB ETV6 PFDN5 YWHAQ REXO2 ARID4B LSP1 NOP10 PGAM1 RAD51AP1 RNASEH2A FECH RPL31 TSPYL2 SLC11A1 CA2 CD37 KIF22 RPL13A H2AX LARP1 MT-ATP6 HNRNPA1 ESD RPL7A HMGB3 PTBP1 PBXIP1 INSR FOXM1 KIFC1 E2F4 UBE2T STOM SNRPD3 ADGRE5 GSTK1 SOD1 P4HB RASSF5 AK2 RPL38 MRPL3 LST1 RUVBL2 RRP7A RHAG KDM1A SEPTIN11 PRDX1 PDIA3 VPREB3 SLC39A8 CPSF6 SP110 HBA2 HLA-B MTHFD2 ZFP36L1 GOLIM4 BANK1 SNRNP25 HMGN5 CDC20 EAF2 G3BP1 PARP1 PABPN1 RGS2 MSRB3 MORF4L2 VDAC1 BOP1 BCL7A SUGP2 H2AZ1 MZT1 FXN MZT2B PHB2 BARD1 MS4A1 CKS2 TFR2 NRIP1 ALAD CISD2 CD55 SAT2 HDAC2 LRRCC1 PLAGL1 PKM EBNA1BP2 CSE1L EEF1B2 LAT IRF2BP2 STT3A CYRIB ORC6 SND1 PM20D2 TRIM28 CD52 ETS2 RPS24 DDX24 DDX6 RNF24 PPA1 STXBP2 HMGXB4 BOLA3 CYBA MT-CO2 ARHGAP11A ARHGAP45 RPS27 RMI2 AK6 SLBP ARHGEF1 DARS1 CDCA4 PPIA YEATS4 NDUFV2 TACC3 COX6A1 LAPTM4B NDUFAF8 PSAP IGLL1 TRAF3IP3 EIF5A RNASET2 MZT2A ECHS1 SMC3 FGD3 TMC6 HAGH NDUFA2 SHFL PDAP1 RFC1 CHCHD10 SERPINB10 SSBP2 GNAS ID2 LGALS2 TEX30 PGK1 POLR2F HNRNPH1 ALDH1A1 PTPRC PCSK7 SLC39A3 GADD45B TUBA1C CCT3 RTF1 H2AJ RNF213 RPL30 CLTC HIGD2A SERBP1 RNF149 CMC1 BTG1 HVCN1 RPS28 STMN1 CRIP1 RHCE GLUL SNRPG SLC25A3 RAD23B HLA-DQA1 TUFM TRA2B MRPL57 MRPL18 PLK1 ZFP36L2 NDUFS5 ARL6IP5 SSRP1 HEBP1 EIF2AK1 PAFAH1B3 UQCC2 JAML NDUFA6 DNAJC15 TARS1 RFK ENO1 DAZAP1 TPX2 MYC SOX4 EREG TAL1 SNCA PPIF THEMIS2 APLP2 SYK SRGN POLE3 SDCBP TAGLN2 RHOH JUNB TUBB4B CNTLN PNRC1 SRSF9 IER2 WAS GCSH FMNL1 COX5A STRADB SLC1A5 PHF19 CDC42SE1 ATG3 TXNRD1 SDF2L1 NDUFAB1 NDUFV1 RABL6 APOBEC3G UROS HNRNPK HBB UBL3 TGFB1 PDIA6 CYBB PTPN6 STK17B GPR183 MGST1 SEPTIN9 NUTF2 FANCD2 SPN CREG1 CKS1B BIN2 RPL36AL LPXN COX8A KIF20B CST7 KIF23 NOP56 CENPA HHEX FGR DRAM2 ICAM4 NARF OIP5 SUMO2 IMPA2 IDH2 MYL4 HNRNPA2B1 NMT2 TCEAL9 PAK1 ANP32E MS4A3 MAP7 EIF3J SNRPD1 CASP1 TMEM183A SRSF11 TMEM14B HMGB1 WEE1 CD74 KPNB1 S100A6 CANX CDKN1B ATP5F1A S100B BRD7 RHOF CALHM6 ASRGL1 GUSB CD63 EIF4H ISG15 ATF4 TIMM10 C1QTNF4 HLA-DPB1 POMP LEF1 TALDO1 MRPL12 ZEB2 CD24 VBP1 GLG1 RPS16 CRLS1 APEX1 RPL37A CPA3 EIF3A JCHAIN CHURC1 IFNGR1 ITGB3BP LY96 SUSD3 VDAC2 PHB1 SLC38A2 TSC22D3 TMSB10 MCM10 AZU1 S100A11 IFITM2 RPL34 NPR3 CHMP7 BAG1 CARHSP1 CNRIP1 DDX39A RAC2 EMP3 KLHDC3 CALM1 RPL32 RACGAP1 TPRKB RPLP0 HSPA5 IPO7 CCNB1IP1 UBE2I MRPL4 AKAP13 HNRNPU TMEM63A MTCH2 MND1 SLC2A1 ACAP1 SLIRP GAPDH ATP5PF ATAD5 RAB32 LEPROTL1 ANP32B HMGN3 SMC4 ARL6IP6 TNRC6B EIF5B CMTM8 ATP5MC3 FAM107B APOE MLEC ADA SNRPN SLC25A45 ZRSR2 RSRP1 IGFBP2 NDUFC2 SRSF6 ATAD2 MAZ CAVIN2 CDCA7 SRSF2 HNRNPA3 MCM2 PSMD14 STK17A CBX5 PLAAT4 DOK2 TLCD4 FTH1 AQP3 ITM2B FCER1A EIF4EBP1 VKORC1 TUBG1 CD3E RAB29 CAPG MIMS2 GCLM RFESD PLIN3 ZNF593 NNT CTSS RPL11 DNPH1 UCHL3 SMARCC1 KTN1 ISCU AURKB TPM1 WDR43 ABI3 SLC40A1 GIMAP7 HMGN2 GLRX5 NOP58 HLA-DMB CORO1B MYB MIS18A SELENOW LSM3 RBBP4 PSMA5 HLA-F RBX1 TOB1 TSPAN17 TOMM40 ERH RASA3 SRSF7 EID1 SIGIRR HSPB1 IL16 MYL6B LCK DNAJB1 CHPT1 RAP1A KDELR2 TMEM154 BTN3A2 MPST HPS4 GSN VDAC3 MICOS10 C1QBP TMSB4X HNRNPD DEDD2 MYL12A FBL FYB1 FYN KPNA2 PDZD8 IMPDH2 TIMP1 BRCA2 SMC2 EIF4A3 SUZ12 IL32 XRCC6 ELANE PTRHD1 HMGA1 PTTG1 CCT7 ANKRD44 NAMPT RNPS1 NDUFA8 UQCRH MEST TMEM14C CFP CA1 SERPINA1 PRC1 IRF1 CASP2 SH3BGRL3 NET1 TUBB RPL10 RGS10 S100A10 CHCHD2 HEMGN CAMTA1 TNFRSF25 DGKA MDH2 MKI67 RPA1 RTRAF OGA DENND2D TARDBP STK4 NFIA SMIM10 SORL1 HACD3 ACTG1 RSRC1 VCAN CARD16 HCST N4BP2L2 DNMT1 SRRM2 LGALS1 RPS29 KHDRBS1 PSMD1 KLF2 ZNF22 CCSER2 ATP5IF1 NUCKS1 CLEC2D PAK1IP1 SYNGR1 AIF1 CORO1A AVP RNF187 PEBP1 RNASEH2C POU2F2 HPRT1 HLA-DRB1 RPL35A GYPA NCAPD2 ARHGDIB PSMA2 POLR2L NOSIP GSTP1 MCUB MAD1L1 GRK6 RCAN3 CTBP1 RAC1 EI24 PPP1R14B CCDC88A HLA-DRA GCAT LXN MPP1 NDUFS3 LRPPRC ZNF326 FAM117A CENPF TXNIP CHD4 MCM6 ATP5ME RBMX RNF166 RAN EEF1E1 GPX1 THOC7 MGST3 NCF1 CHAF1A PYURF ETFA ATP5MF COMMD4 LIMD2 EPOR SLC38A5 FHL2 TCF19 CXCR4 PSMC3 CCNA2 MS4A7 TRADD LRRC59 RTN4 RPL26L1 CD14 SELPLG ANAPC16 TNFRSF14 JUN HLA-DPA1 CCL5 CD69 BIN1 NME1 TOMM22 TPT1 BLVRA CDKN3 CYTIP MYBL2 HMOX2 DUT MCUR1 CBX3 HTRA2 GMFG IGFBP7 CD7 MRPL23 SPINK2 UQCRC1 FARSA DHRS7 MBP GPAA1 B3GNT2 UBE2C HOXA10 HNRNPF NXT1 SLC25A37 CYC1 ILF3 UBXN1 LYZ SRP14 APOC1 UBE2E3 GMNN PKMYT1 HTATSF1 HACD1 CLSPN METAP2 ANKRD28 GAR1 DEK CENPN OSTF1 PSMG1 SRI ARRB2 LY6E AHSP HSPD1 FBXO7 ITGB2 EVL MPHOSPH9 RASAL3 ATP5MC2 ITGA2B BTG2 COA4 ADISSP C21orf58 CIRBP CACYBP RPL27 NUSAP1 SNRPF B4GALT1 USP48 COMT SAT1 RAD23A GYPB TMEM106C NAA38 ARID5B NDUFB6 PDLIM2 RCC1 SMIM1 PLEKHA1 ALOX5AP TYMS PIM2 MT-ND5 NAAA UBE2S PPP1R18 MARCKS AKR1C3 GFI1B H1-2 GLRX3 ACTL6A HELLS AKNA ALAS2 CCNB1 GCC2 NIPSNAP3A DDIT4 RHOC POLR2J3 ATP5F1C MRPL37 DYNLL1 SMIM3 SH3BP5 MRPL52 POLR3K IFI6 RCN1 MAT2A U2AF1L4 NOP53 RCC2 MARCHF1 DHX15 RNASEH2B ADSL IGF2BP2 GNG2 RICTOR PRPS2 FOS PPM1G ALYREF SERPINE2 PRKDC SUB1 BLOC1S4 DTL DCUN1D5 TXNL1 FSCN1 UCP2 TSPO2 CKAP2 XPO1 SPINT2 DPEP2 HIKESHI NUF2 CD53 GMPR NCF2 PRKCH LRR1 TCF3 SLC43A3 CRYGD CIAO2A AURKA CHID1 NONO RHEB NFE2 RPS10 STAT3 TSC22D1 PRSS57 LAMTOR4 MCM4 PPA2 TMEM243 FLT3 FOSB ARHGAP9 E2F1 NT5DC2 GSE1 MRPL27 SFPQ MYDGF POLDIP2 CDK4 RAP1B HBQ1 AP2B1 PA2G4 COPS3 ATOX1 PHPT1 GSTO1 ATP5MJ DUSP2 NUDT1 CIB1 UPP1 CDK1 RPL23A NUP214 CCNE1 NDUFB1 TMED3 SMAP2 CDC42 AHCY CDKN2C OXNAD1 CHEK1 CWF19L2 TFRC RPLP2 MT-ND1 CYTH4 CDCA7L ELAVL1 YBX3 FCN1 TXN TIMM13 SOCS2 PSMD2 HCLS1 RALBP1 OAT GATA1 MSH6 NDUFB11 LTB LMNB1 HSP90B1 PTMS EVI2B HSPE1 CHD9 ENY2 LEPROT CCT8 CLEC4A ASAH1 GGH NASP PRMT2 CDC42SE2 IQGAP2 RDX ATXN10 SPC24 C16orf54 MRPL13 HNRNPH3 MGAT4A BCL11A PRDX3 HLA-DQB1 GSPT1 SSR2 CSNK2B RPL18 OLA1 SLC25A5 LSM5 TYROBP DAAM1 FADS1 EWSR1 CD36 PXMP2 GNLY TGFBR2 CD9 NOP16 ARHGAP30 SYNCRIP DENND10 SH3YL1 TP53 TAGAP RPA3 GNAQ MT-ND6 MPHOSPH8 CDCA8 SRP9 IRF3 KNL1 SRP72 MRPL16 ATP6V1G1 ARL4A SSB MLLT3 EIF3L HES6 MCM3 TOP2B RUNX3 LDHB CD34 LAGE3 MRPS18C OST4 UBAC1 DDAH2 AP2M1 ATIC DDX5 MRPL11 HERPUD1 PSMB9 ZCRB1 EIF1AX CD68 CLN6 UBC SPTA1 GNA15 TYMP DDB1 NPM1 BIRC5 CALR PTGES3 SELENBP1 PSMA4 PSMB3 CHCHD3 YWHAE POLR2E CD48 MRPS15 ATP2B1 ZAP70 PSMD7 ARL6IP1 VPS35 SF3B6 FEN1 CAT CD82 STOML2 HMMR TNFAIP3 YWHAH BEX3 TCEAL4 NCOR2 ETFB DDX1 CTSW RPS15A DDT MTHFD2L JPT1 HSP90AB1 DHX9 COXFA4 DNAJA4 MPEG1 PDIA4 LILRA5 ARPC1B FAM178B LDHA AKR1A1 EGFL7 NPW FADS2 GLIPR1 GADD45GIP1 CENPV C1orf56 ATP5F1B GGCT VAMP5 RPLP1 SMS CDK6 FAH DNTT S1PR4 CENPW PHF1 LYL1 WIPF1 MDK SGO2 SAC3D1 ICAM3 SREK1 H4C3 SMAGP SELL EEF1D H2AZ2 METTL26 LIG1 TESC TM7SF3 ETS1 MIS18BP1 CYTH1 EIF3B TOPBP1 TBC1D10C DTYMK CENPU BAZ1B DYNC2I2 ATP6V0E2 CEP55 LRRC75A CLNS1A CD79A PARVB LMNA TCERG1 MXD3 BLVRB MRPL47 CD3D LBR TAF9 MS4A6A XRCC5 DNAJA1 MGLL KIF11 CAPRIN1 NDUFS8 CD59 RPS13 NUDC MTHFD1 HBM ILF2 RPL22L1 PDE3B SUPT16H ABTB1 UQCRFS1 SEC62 NSD2 GTF3C6 UNG UBA2 BANF1 ERGIC3 SET HNRNPR PSMB5 RPN2 B2M SERPINB9 MRPL42 CMAS SYF2 GPSM3 CDCA5 ATP1B3 PIP4K2A CCT6A VRK1 TXN2 GPR65 PNISR MGST2 SRSF3 GLO1 TIMM8B GDI2 CALM3 NUDT21 PRIM1 POLR2I SUMO3 GPSM2 ARL4C MACROH2A1 SPC25 S100A12 DEPDC1B AFMID SP100 MAP2K3 LSM4 RPS4X TMEM97 MT-ND4 CNN2 SLC44A1 TPM4 TFDP2 RIF1 TLE5 RBL2 SMDT1 RBBP7 YBX1 IL10RA FDPS EIF1 HMBS SUPT3H TFDP1 SKA2 IGSF10 ACTN4 DMTN CMSS1 AP1S2 MDH1 LTA4H RBM3 HNRNPC DCAF7 TMA16 RRM1 MBOAT2 EIF2S2 RNASE2 CEBPB BRI3 SNRPA1 NREP ENOSF1 PLD4 TUBA1B RPN1 ELOC PLAUR ING2 IL2RG THOC6 CENPH GIMAP2 DOCK8 ATP5PB CSTB HSP90AA1 BSG ABCB10 EPCAM AP2S1 COMMD6 EBP GINS2 EIF4A2 RASSF3 REL CPT1A PCMT1 NOLC1 TOMM7 S100A9 HLA-E SRSF5 GTF2A2 C19orf53 RPL17 CRHBP RPS19 LSM2 KHSRP NRGN NDFIP1 FGL2 WRNIP1 EML4 CHD1L GALNT1 PTPN4 IFITM3 SNRPE LMAN1 SRM CPOX
